Paper: PMC8452540 (part 1 of 4)
Source: Rummagene, which extracts columns of genes from supplementary tables. Genes are given as human symbols even where the study used another organism, and not in the table's order.

Column: mmc2.xlsx-Table_S3-Table_S3_Differentially_expressed_genes_resulting_from_pairwise_comparisons_of_samples_derived_from_cells_with_different_HNF1B_genotypes
Caption: much larger fraction of genes differentially expressed in 1βHom cells than in 1βHet cells (**Table S3**)  Table S3. Differentially expressed genes resulting from pairwise comparisons of samples derived from cells with different HNF1B genotypes
Genes (47): AFP ASGR2 HABP2 HMGCS2 PGBD5 C2orf72 ZNF382 MYOM2 STEAP1 EID3 FABP1 DPEP1 SPON2 HOGA1 RBP4 PRODH2 PDZK1 LGALS3 UGT2B11 NDRG1 AGMAT UGT2B7 ZNF135 FGB SLC39A5 EPAS1 SLC15A4 SLITRK6 POMC ZNF486 QNG1 CUBN GJB1 PAH CYS1 LGALS2 SERPINA1 DPYS ZNF671 ARHGEF28 GLIS3 LIPC FTCD AKR1D1 APOM FRMD4A SLC44A4

Column: mmc2.xlsx-Table_S3-Unnamed_3
Genes (1225): DPYSL5 NELL2 MAOB CST4 SLC7A9 TMEM158 ASPDH NRXN1 MS4A8 NKAIN2 CTNNA2 PWWP3B ZMAT4 RARRES2 BNC2 PNPO BTN1A1 SLC7A7 SGK2 PTH2R TNFSF9 HECW1 EMILIN2 CDKN2B MAGEB17 NPY FSCN2 SHISAL2A SYNPR CPA1 HS3ST5 SBF2 SLC38A11 CEACAM6 BMP3 IGSF11 MAGI1 ENC1 LAMA4 ONECUT1 IL36G PIK3R6 NDST3 A2ML1 NKX2-8 MYH8 LIF SPOCK3 NAAA GLYATL1 SYT7 SCN7A PAX7 GRHL3 GDF6 SOSTDC1 SLC8B1 ZFP42 VWA3B TCERG1L TFAP2C RBMS3 NDRG1 SEMA4G KRT79 RNF152 RUNX2 PDE1C FRMPD2 BCO1 ABCB4 CPXM2 ANKS4B KLK7 PIEZO2 FAM3B MAF HAPLN2 MARCHF11 CNKSR2 SLC44A4 KIF12 NIPAL4 SHFL CST2 NOG FOLR1 DCN GPC3 IL1RAP NCAM2 GRM4 SRARP ENTPD3 C3orf80 MAP1LC3C GDPD2 AGAP2 GJB1 TCF21 CHST9 ST6GALNAC5 CNTFR MATK DZIP1L SOFU1 RNF128 CDH11 STAC APOBEC2 C2orf72 PRSS12 PENK COL19A1 DENND2C PRUNE2 REN RIPOR2 AGT HPN DEPTOR PRSS22 TNFRSF9 GPR158 PAX3 CD47 RGS16 PLEKHA2 CCDC190 AFAP1L2 OVOL1 ADCY2 CEACAM19 ANKRD65 UGT2B7 ACY3 SYTL5 TLL1 DPEP1 HOXB4 TMEM72 UGT2A3 HS3ST6 PRR18 NHERF4 SLC30A10 BCL2L14 COL27A1 CXXC4 ZKSCAN7 PCDH15 VIL1 GPR39 LCN15 HOXB2 IHH OSR1 PDE3A MEF2C TNC CHRD SIX1 HLA-DPB1 VRTN MYOF GAP43 SP5 PRKCB SMLR1 ROBO2 TENM2 FOXI3 KLF2 MAP2 ERLN N4BP2L1 NTSR1 CDKN1C F7 STX11 VEGFC TRPA1 GPR160 MDGA1 LUZP2 CHSY3 GLYAT SLN FAM110C TMEM229B FREM1 S100A10 MCOLN2 CLIC5 XIRP2 PLXNC1 RFX2 CSMD2 NMUR1 KCNV1 ITGA8 PPEF1 APOM ABCB11 MICAL2 CEACAM1 PIK3C2G DDR2 TRIM55 NEFL DOK6 CACNA2D3 FGFR4 FRMPD1 DYNLT5 CLEC2L CDX2 MLXIPL NNMT CCBE1 IGFBP6 NRAP NLRC5 PMM1 EDNRA LGALS3 IER5 FOXF2 GOPC GPR85 GRIA1 TTLL2 FTCDNL1 CAPN11 DYNC1I1 MACROD2 FTCD SULF1 GNG2 GOLGA7B PRRX1 TSHZ1 EPS8L3 ZNF619 GATA4 MASP1 AVPR1A COL4A3 TCF15 TIPE3 TLR2 CAMK2N1 PCDHB5 OSR2 ISLR2 TOR4A NFATC2 DLEC1 QNG1 PLN POMC IGFN1 FAM162B PIGB DDC MAP3K21 LRRN3 AFF3 FGFR3 C1orf167 CD99 SNCG PRR5-ARHGAP8 GOLT1A PGBD5 MVP MPC2 CAPN9 SMOC2 RTN4RL1 EXPH5 ITIH1 TSPYL5 TMEM161B CFB IGFBP2 LPA PAPLN PIWIL4 TMEM132E ACVR1 PCDH9 COMT PAH FSTL5 NGFR GFRA3 PAGE4 YBX2 ZNF300 PDK4 CLIC6 VIT EGF ACE SFRP4 ABCA4 BNC1 TAC4 COL8A2 SEMA6D HNF4A UNC93A ANKRD53 ASB4 PPP1R14C THRB ELAPOR1 CRYBA2 HES2 UNC13C ABCG2 PCDHGC3 PHYHIP FGB PTPN3 PPP1R17 PLEKHA6 PCDH10 THBS4 NODAL GPR62 MMP24 CD244 S100A14 SAMD5 HOXB5 EBF2 RASSF10 TUBB6 FSHR MYO15B HMOX1 RTL1 TYRP1 CYP2E1 SFRP1 C1QL2 CCDC184 SYT9 ARG1 TENT5C KLF4 MAP1B GLTPD2 CPN1 PTN SLC2A1 ZFPM2 LDLRAD4 HRC SERPINF2 EXOC3L4 ARHGAP29 MYL11 HNF4G DPP4 SLC22A31 TFAP2A SPOCK2 HOXC5 ITLN2 PCDHGA2 KLHL4 SPSB2 LIPG MITF PDIA2 THEMIS2 SGCD SPANXN1 KLF10 KCNH7 NBEAL2 BHLHE40 CPE GCK SSTR3 ALX3 CSDC2 RSAD2 SLC13A5 CACNA2D4 TMEFF2 WNT11 EPHA8 ENTPD8 MYO18A DPYS TRPV4 PCDHA13 TXLNB CHRDL2 APLP1 UST ACTA1 ITLN1 PPP4R4 JAKMIP2 CCDC177 GABRA2 DACH2 KCNH6 CYS1 EPAS1 TENM4 NMNAT3 MYH4 CYP2W1 RS1 PCED1B ASIC4 LMCD1 SLC13A2 PDE6A ABCA12 GLI1 NTNG2 FAM131C GAL3ST1 ZFYVE28 CCDC80 TMOD1 LMO3 EBF1 CFAP276 NKX2-2 AMBP FMOD CCSER1 NTN1 HAAO BMP8A NPR1 TUBB4A ISL1 CDKN1A MME DTNA SMOC1 SLIT2 CACNA1D RGS9 MACC1 CAT PIGZ SERTAD4 CFAP45 ACTC1 EVPL FGA HRH2 S100A16 SIM1 DNAJC22 ALDH1A1 ERRFI1 SLC17A9 LYPD1 GSTA1 COLGALT2 KLHDC7A LRRC53 GFPT2 IRX3 AMIGO2 VSIG2 CYP4B1 IGSF1 CEND1 NPC1L1 AFP TNNT1 MAP1A SCMH1 PRODH2 RNF224 ORM1 APOC1 NPBWR1 C20orf202 ATOH8 KCNQ5 FANK1 KCNB2 MDGA2 CITED2 TLN2 GRB7 SPAG16 KCNE3 CXCL5 PDX1 MSR1 SFRP2 ZNF528 GASK1B FMO1 IL6R AGPAT2 ZYG11A ERBB4 KCNJ16 LRRC23 RBFOX1 SERPINA11 SAT1 GLYCTK SSC4D SPANXN2 SLC5A9 AHR ABCC6 CLCN5 HSPB7 CCDC3 GGT1 OCLN COL1A2 C1orf116 TM4SF18 MMP25 ATP1A3 RPP25 TMPRSS6 RFLNA A1CF SVOPL NHS TULP2 CLSTN2 BMP6 SCUBE1 DCLK2 TMEM185A SLC9A2 DLL4 ACSM3 KLRD1 IRX5 TM4SF4 ADGRF3 PCDHGB4 B4GALT4 NPTX1 SULT1E1 SERPINA10 PTK2B NEURL3 SPIN4 TMPRSS11A ENDOU FAIM2 HLA-DPA1 PAK6 HAND2 DNAJC12 PNMA3 CYP4Z1 NT5E PLP1 HOXB8 TNNT2 SNCAIP OAF KCNMA1 VTN APCDD1L PROC SLC22A2 ANO4 TTC22 PCSK2 FRMPD3 CDKN2D ARSL CHCHD2 HNF1A GSTA2 P2RY2 SLA MUC4 RIMBP2 SPTLC3 ST8SIA2 DEPDC7 TDO2 FOXL2 LGALS14 STEAP3 C5 CATIP DEPP1 LINGO2 FABP1 SDSL LAMP3 STAB2 TMEM74B GABRB2 OPRK1 CFTR MX2 CLCNKA SLC22A3 PVR CRB2 CFAP47 CPM SPINK1 MYO3B KEL F2 ATP12A AQP7 RASSF6 ELN PCDH19 GYS2 RUNX1 C1orf226 HMGCS2 PLXNA2 CFAP100 C1QL1 VILL MECOM KCNJ2 PARM1 SPTSSB ADAM23 FOXP2 TGFB1I1 ZNF280A C1QL4 COL16A1 FAM47E PRR16 RSPH14 SFRP5 MYL4 ALB CPAMD8 SCN9A CCDC154 SBSPON KCNN2 BARX2 CDH18 TMC7 SEMA4A PTPRT RGS5 EHHADH NPNT ALPK3 SLC39A4 POU3F1 LRRC7 SYP MIXL1 BRINP1 B3GLCT NPY2R GCKR CD302 SMYD1 GRIA4 GALNT15 SLC8A1 RPS4Y1 HOXA5 ATG9B PLCG2 ZNF215 EPHX2 GADD45G OVGP1 GPT PGM5 PCBD1 MTARC2 LGI2 DNMBP TTLL7 ADCY8 MPV17L CDH26 GCGR CX3CL1 ISM2 MAML2 TNFRSF18 KLHL29 HAS3 CPB1 SV2B SNAP25 DRC1 ZIC5 NR2F1 LCP1 OXER1 FOSL2 HP GRAP2 TOGARAM2 TBX15 ERVFRD-1 S1PR1 PPARGC1A LMOD2 DCDC2 GLRX TNMD ATP8B1 GLIS3 PTCH1 OXTR THSD7B SCARB1 RALYL EGR1 VSTM5 MYBPC2 FOXF1 DYSF DLEU7 UGT2B11 GSTM3 HOXB6 NR0B1 UNC45B FOXC1 RAP1GAP2 GPX2 LGALS2 SQOR CD4 CD36 PCP4L1 PRODH FAM81B TBX18 PRLR FAM107B ABCC12 TBL1Y OTOG USP50 MTTP GLYATL2 ANKDD1B TEKT1 B4GALT1 CLU PTCHD4 ABHD15 ERICH3 SLC39A5 CAMK4 ZNF671 GATA2 LTB C3 KCNH2 MEIS2 NEFM FER1L5 UCN3 PLPPR1 UPK3A CDH6 AMPH PLAC9 ZIC2 ITGA11 USH1C ALPK2 NEDD9 SNTB1 ARHGEF28 SH3TC1 STC1 RBM46 TOX3 SLC16A12 TRIM73 SPSB4 IGFBP5 SSTR1 C5orf63 APOL3 CDH12 SCUBE3 FOXQ1 CACNG4 PTGIS AK4 APOB CER1 CAPSL GALNT18 ASPH VCAN GPR19 MAB21L4 GPBAR1 JAZF1 TBX3 CALHM5 TMEM255A NWD1 LAMA3 ADAMTS16 PMEL NOL4 PRSS23 ADCY5 PGF VAX2 C16orf96 TYW2 SLC49A3 ANGPT4 HCN1 SLCO2B1 FILIP1L KCTD12 SMAD9 CDH8 STEAP1 APOC3 RFX6 PCDH17 SLC6A19 RBM20 FNDC5 PLAAT5 CYP26B1 HHIP SEMA3E LGALS3BP LUM SERINC5 ZBED3 DRC11 AOC1 GRIN2B SLC18A2 SERPINB1 CLDN18 HSH2D TMPRSS2 ARHGAP36 LAMB3 ID2 FAS TBX2 CADPS2 RASGEF1B STEAP2 GAS2 CYP4A22 TMT1B TMEM176B AKR1D1 SYNE3 NFKBIZ KCTD16 ZNF385D RPRM SMIM43 PIGBOS1 TRIM4 PLEKHG4 PCDHGB1 GRAMD2A CADPS ASGR2 CHST13 REG4 DRICH1 NES COL6A3 CDH16 RGL1 VWA5B2 ENHO SORCS3 SOWAHD MGST2 HLA-DOA GHR SCARA3 OLFML2B FGF5 MAMDC2 HOXB3 NEDD4L C2CD4B STAT4 MT2A PDGFA CNTN3 NRARP OLFML1 CFAP46 FADS6 BAMBI BPIFB1 F10 SERPINA4 QPCT ARMH1 LRRN4 MYOCD EMX2 VWA5B1 VGLL2 APOA2 BTC KIF5A MCTS2 SLC34A3 SRY INSYN2A ZNF717 CCDC60 HHEX GABRA3 MGAM BCAS1 NXPH4 C12orf75 DLK1 SPTBN5 PYCARD DPP6 ALDH1L1 HYAL1 SLC6A15 TMEM221 HRK CLDN19 RAB17 LMX1A KCNK3 ANK1 SUSD3 TTR HCAR1 FOXA3 TRDN TRIM67 MYLK3 ATP13A4 FER1L6 LGR5 CCDC198 SYT13 MSC SEZ6L SYTL4 MCUB EFNA5 TEK DSC3 SYBU FAM43B GLUD2 CYP4A11 CNTNAP4 ISLR RPH3A SMIM24 A2M TTC29 LRRTM4 PDZRN4 GALNT5 SPDEF RSPH1 GJA5 SOD3 ROR2 ROS1 ZPLD1 VSTM2A PDZK1 LRAT NEGR1 CYP4X1 PLA2G4A COL24A1 G0S2 PLA1A CRYL1 SGPP2 NAT8 TMEM171 SCN4B TNFRSF11B MLKL TMBIM1 TMEM229A FAM20C ACAN C1orf94 DNAH1 NKX2-5 DAGLA IGFBP3 KISS1 PPM1E PEX5L FEZ1 EFNB2 FMO5 ADAMTSL5 GFRA2 ILDR2 SSTR2 ANKRD22 FMO2 DEUP1 ATP1A2 SOX3 PIPOX C22orf42 SPRR1B FAM78B CFC1 CRABP2 HAVCR1 PAQR5 CREB3L3 SEMA3A UNC13A HOGA1 KRT7 TMEM100 HNF1B ATP1B1 C20orf204 IP6K3 NRG2 AOX1 OLFM1 OCA2 RBP4 ANO1 MALL SLC15A4 HOXB1 TMEM45B FOXL2NB PLG H3C10 SSUH2 PTCH2 FZD5 PAK5 GOLGA6L2 MEOX1 XG FAM151A B3GALT1 BEX1 TBX5 MSLN ESYT3 NCALD LRATD1 ATP6V1B1 GCNT4 TG CST1 PMEPA1 MGARP SLC23A1 RD3 SMTNL2 GRM7 SLC28A2 AMBN BMP8B FAM181B TWIST1 SERPINA5 SCN3B LIPC MAGI2 PAQR9 CACNA1B SLC16A11 LGR4 CFAP91 KCNK12 SPON2 TXNIP MOBP UPB1 NOS1AP CAMK2B SLC38A4 AGXT AGMAT TRPC3 STRA6 PCSK9 SERPINA6 CALB1 SPON1 REEP6 MX1 CGN BHLHE22 HSFX1 THPO GPR132 CRYM MYPN SYCP2 FRMD4A GSDMD RHBG HS6ST3 SHH MERTK LGSN PLD5 RAB6C PIK3R5 LEF1 IL3RA ARL4C TLE2 OIT3 SLC1A2 EPHA3 GBP1 GPIHBP1 TMEM176A RYR2 MYH2 AGTR1 PLAAT4 KLB TF SOAT2 FMN1 HS3ST4 BCO2 CUBN GNAO1 HEY1 CA5A TRIM63 NME9 SLC25A12 FGG POSTN TNFSF4 EPHA7 NR5A2 KLK13 AIFM3 NRG1 COL9A2 ALKBH3 RBM47 FAM222A VAT1L PAX5 GIPC2 CRIPTO TDRD5 ST6GAL2 MYBPC3 DGKK LY75 HABP2 MTMR11 NMU MFSD6L IL1RAPL1 ZNF585A GCNT3 PRR15L SERPINA1 SHISA3 CMKLR2 CTXND1 COL3A1 EBF4 SAR1B PLA2G12B ABO ACACB SLC17A1 ASTN1 PGC ADGRG2 SEMA3C DRC7 ADAMTS8 ADGRD1 TCEA3 SLC35F3 ANG CEBPA UNC5C ZNF382 ADAMTS14

Column: mmc2.xlsx-Table_S3-Unnamed_6
Genes (21): MYOM2 SLC15A4 ZNF486 HABP2 UGT2B11 ZNF671 MMP25 QNG1 CPN1 GJB1 CALB1 BCO1 ZNF135 FRMD4A SULT1E1 ZNF382 NDUFS4 SPON2 PRDM16 CPM TMEM45B

Column: mmc2.xlsx-Table_S3-Unnamed_9
Genes (1138): CPM STMND1 VCAN SLC30A8 CFAP300 PPEF1 IRX5 PARM1 MYEOV SV2B RSPO1 DKK2 TRIM50 ZNF671 MATN2 RASL11A KLHL30 CXCL17 NELL1 GCNT3 CFAP77 SLCO1C1 MSC OCLN PACRG FRK SAMD13 CDHR3 BEX1 RRBP1 NCKAP1L SLC22A3 MALT1 NXPH4 ST8SIA3 CDON TCF21 RCN3 PLSCR4 TMOD1 GALNT15 KCND2 STEAP1 ATP13A4 S100Z JUNB TNS1 FAM181B GIMAP4 GCNT4 SSTR1 CADPS2 CADM1 ASGR2 ONECUT1 LUZP2 APOA2 PRUNE2 GLRA3 MAFA MFAP4 C1orf116 NRARP DAAM2 ASPH RAP1GAP ATP12A TEKT1 EPAS1 NEURL1B ANKDD1B DNAJC22 CNTN5 FAM3B PDE1C WNT5B CRIM1 FAT4 TBX2 TPPP3 SNCAIP TAFA3 UPK3A ABCA6 THEMIS2 TUBB4A VWA5B1 HOXB6 SULT1A2 ALPK1 CLIC6 C3orf52 AMDHD1 RNF128 TAP1 PRSS23 CRABP1 COL1A1 SMPX HLA-DPA1 DDX60 ASIC2 KCNE1 TANC2 ORM2 SLC15A4 BCO1 BOC LEFTY2 MYLIP LTBP4 RFK CCDC178 ZFP42 DIO3 CELA3B TMEM132E ZNF619 DUOX2 SMCO4 CYP4X1 TBX18 BIN1 MAN1C1 FOXJ1 MANSC1 CYP2J2 TMEM72 SLC8A1 HCN1 NDST3 ARMC3 GJB1 CNTNAP4 CADPS PMEL GPR160 RGS7 ZNF717 PPP1R16B SMIM43 LGALS14 MX2 ELAVL2 CEBPA IP6K3 TCEAL7 KCNK3 SNAP25 CDH11 ILDR1 CPNE5 DUOXA1 NPW TMEM161B SCARB1 HOXB4 WDR72 FAM20C HAAO S100A14 CELA3A GADL1 GRIK2 RGS9 SMLR1 VWA5B2 ATP8B3 LGSN SAMD4A CD1D GLT1D1 MTCL1 C5 AKAP19 CHRM1 CDH23 DLGAP2 APOE PAX7 HMOX1 MTMR11 HES1 RAP1GAP2 CCDC190 TNMD TMC7 KLHL14 HBE1 HNF1B KANK3 KLHL29 GRAP2 PIEZO2 SEMA3E TGFBI NEURL3 ZDHHC14 S100A16 LMO3 COBL HS6ST2 C6orf118 MVP POSTN CMKLR2 LPAR3 NWD2 PMM1 GRIA4 DPP4 PRKG2 CDH9 HNF1A SAMD11 ISL2 RFTN2 TNFSF10 CALB1 RBP4 PCDH8 KCNIP1 TINAGL1 SERPINF2 SERPINA4 NEFM ELAPOR1 NFIA CYP4A11 SOFU1 ISM2 BCHE APPL2 PLAAT2 CPNE4 PAQR9 MYH7 DLK1 LCNL1 MAP1B GABRA3 ABCC12 ITGA11 SSBP2 ACSM3 CCND1 SERPINA1 ADGRG2 HS6ST3 SLC28A2 ARHGAP22 OXER1 BCO2 CFTR MUC4 AMPH TG PPP1R3C FAM163A TUNAR SYTL5 LINGO2 GOPC CH25H AKR1D1 C22orf42 CPN1 KCTD12 GRB14 IGFBP5 IGFL2 PLXNA2 GPR142 PRPH2 MYH8 CRYGN PLAAT3 CEMIP RXFP2 SMYD1 KCNJ13 CCDC80 IRAG2 DRD5 BDNF CD302 TACR3 SULT1E1 FOXC1 KLHL4 SELL SQOR GCG TNNT1 SLC15A2 DUSP5 TYW2 LAMP3 SLC24A3 MGAM PCDHGC3 IQCJ-SCHIP1 MIA2 SPTLC3 PALMD KCNS3 VWA5A FAM107B GALNT17 SIX3 CDH6 EGF LMOD1 NODAL DAPL1 SEZ6L CLDN1 NDRG1 RHOU HAS3 MEP1A UST SCGN CFH CSMD3 NRG2 EDNRA MAFB SLC17A9 NKX2-2 MMP25 TCEA3 ARHGEF38 IGF1 CST2 PIGBOS1 GCNT1 BNC2 ACTN3 ATP6V1B1 ADCY8 SGPP2 UNC13C EBF1 NKAIN2 SAT1 TMEM51 STC2 RTN1 USP2 BMP6 PCDH9 SLC19A3 OR2I1 TMT1B F2 SYT13 COL19A1 FRMPD1 SI COLGALT2 FOSL2 FBP1 DAPP1 CRABP2 CFB CTNNA2 MARCHF11 DRC1 ALKBH3 GPR39 RARRES2 RSPO2 ADAM29 PVR ABCA12 ZBED3 NFE2L3 ILDR2 DPP6 SST GRM7 CD70 ANKRD7 ZNF382 SFRP5 MEOX1 FHL1 ENTPD8 HLX SLC4A4 NTF4 LTF FOXG1 PRDM6 RNF223 KIRREL3 PHACTR3 CST5 KEL FAM162B RPS6KL1 HMX1 EAF2 STC1 TTC29 PCED1B PDX1 MAP3K1 ZDHHC11B NPR1 KCNAB1 LRRTM4 DRC11 GPR78 CHRDL2 ASTN1 APOA1 COL24A1 SLN NALCN CD22 GPA33 PROX1 DRC7 GPX2 DTNA PDE6A MCTS2 ZNF135 SRY MTTP NR2F1 PROC C12orf75 NUDT4 CRLS1 HAND2 NES SERPINB6 PLAAT5 SIK1 CXXC4 OTOF PRODH MGST2 BMP3 CTXND1 NT5E ARHGAP6 FCGR2A LUM LYPD6B TM4SF4 TMEM158 SHFL EXOC3L4 PTH2R PGA5 NTNG1 SEMA3A GPBAR1 TBX15 PGBD5 CCDC177 ZKSCAN7 CD36 AOC1 SHISA3 SLC6A4 C1QL1 PCP4L1 ALPK3 FGF8 SLIT2 TFCP2L1 TMEM171 ARSL SMTNL2 TMPRSS2 SYT9 CCL2 GSTM3 ST6GAL2 UGT2B7 PDE3A IHH PCOLCE2 ATP1A2 LAMB3 LAMA2 TMEFF2 UCN3 PYCARD CNKSR2 TBX5 CNMD CLDN18 GASK1B TMEM176A TRPM5 CDX2 LRRC26 FOXA3 DIO1 GOLGA6L2 FAT3 NTM MAMLD1 DACH2 FMOD SCEL TIMP3 COPZ2 MMP17 FRMD4A REEP6 UPB1 RDH12 NEUROG3 ERVFRD-1 RIMKLA SIX1 AFF3 UGT2B11 TP63 RBMS3 UNC80 NKAIN4 STAT1 CGB7 MAP3K21 SPRR2E CST4 NCAM1 SLC4A10 UTS2R MYH13 CCDC33 PAX9 NR3C2 HABP2 ANO1 PROK2 NCCRP1 PAQR5 BCAS1 CAPN9 NHERF4 EFNA5 CYP26B1 OPRK1 ABHD15 CFAP45 EPHB6 DDC CHST13 FAM222A ENTREP1 GFRA3 ZNF93 OTX1 RYR2 ITPKA RS1 FGFR4 AMBP SORCS3 KCNN2 APCDD1 LIF CD99 PYGM HGF CAPSL EHHADH WNT8B SNAP91 URAD F10 OLFM3 PLAGL1 SPON2 ITGA7 ORM1 MAGI2 CXCL5 CD9 ARL14 AK4 DCDC2 TTLL7 MKRN3 QNG1 SCTR TUBB6 TRDN ENKUR CNTN1 GABRA1 USH1C ADAMTS9 TYRP1 GDF6 SLC16A12 SFRP4 TRIM4 RBM47 ICAM5 IGFL4 TTC3 HNMT TBXT PLOD2 MAP1LC3C DENND2C SOX3 FAM149A COL21A1 ATP6V0A4 RUBCNL PPP1R14C HCAR2 S100A10 B3GALT2 NMU ARHGAP26 KCNQ5 BNC1 PCSK9 GPR20 LRRC7 LINGO1 DCN LGI2 HOXB2 SORD SERPINA6 ALDH1A1 ENTPD3 NAT1 LRRN4 PLXNC1 GAL3ST1 SERTM1 CLVS2 DOCK8 NOL4 MARCO KRTDAP DEUP1 MKX PHYHIP CFAP47 AFP LANCL3 PGM5 PCDHA10 IGSF21 PIGB KLHDC7A RNF152 MAG VIL1 PLAAT4 ERLN RBFOX1 NRG1 ACSM6 ARHGEF15 PRODH2 PRSS3 PRRX1 BDKRB2 DPEP1 FYB2 REG4 CHST9 SOST RGS6 CGN NRAP LRRC4C MMP26 PTGIS C2orf72 BST2 PRELP JPH2 B3GALT5 MOGAT3 CXCL14 GADD45G FABP3 TAGLN ISLR PWWP3B ZNF385D LGALS3 NPY1R GLYATL1 SFRP2 GRIN1 ALDH1A3 RNF17 RASGEF1B C8orf34 ZNF474 NPY5R STX11 ADAM28 ST8SIA6 HOXB8 FLACC1 SLC6A19 LRP11 SEMA4G MS4A8 KCNE5 ATP10B GPRC5A FNDC5 PLCE1 GRIP2 RFX6 PCDH7 ABCA13 FGA NCF2 FOXE1 MYL3 GAP43 SNTB1 HOXB7 CREB5 MEIS2 CLSTN2 PRKD1 XG SACK1F OAS1 HPX AHR C3 SLFN11 ABHD17C AQP7 OSR2 KIF5A SNCG ENO3 GSDMD FOXP2 MUC15 CEACAM19 DUSP8 STAT4 CREB3L3 RFLNA CDH8 C1orf54 HAVCR1 PLD5 PNPO OLFML2B RUNX1T1 SCN3A ZNF503 SAMD5 MYL7 PRSS1 EHF PDE1B MYH6 OIT3 SERPINA10 GSTA1 CCDC3 MX1 INHA GJA4 SLC1A6 FTCD TMPRSS6 GRIK3 VIPR2 ATP2A3 RD3 CDH17 PCDH15 COL16A1 FSHR SLC45A2 CRYL1 SYNE3 LRRN3 CXCL6 BRINP1 MAOB GPC6 TMEM100 AKAP14 TRNP1 GLYATL2 VTN SLC6A15 IL1RAP NTN1 ACSM1 DEPTOR DCHS2 WNT5A CNTN3 RGS4 MYORG COL27A1 POPDC1 MPP1 MYBPC3 PHLDB2 ANKS4B CDH26 KIF12 DKK1 C1orf94 SNCA GLYAT SLCO5A1 MMP23B SHISA2 HLA-DPB1 TNNT2 NKAIN3 RGS16 ADRA2A TFPI2 GATA2 IGFN1 PCDHGB4 KBTBD8 PPM1J CFAP276 SVEP1 PRICKLE1 CLIC5 HSPB8 ZIC2 SEMA5B CXCL1 PTPRQ CFAP61 CAMK2B PLAC1 PARP12 GPR19 SLC38A11 CDH15 TTR PRDM16 PIK3R6 TMEM74B P2RY1 ZFP36L2 LMCD1 HDC GNG11 MAP2 SCUBE3 C20orf202 UGT2B15 ERBB4 ASS1 DLL1 SULF1 CPA1 NPY2R KCNH7 MYH4 MOV10L1 SCN3B XKR4 TOGARAM2 TMEM45B NAT2 IGSF5 GBP1 ANXA13 TTPA MYOF HOXC5 LIPH SLC39A5 TNFSF14 CPT1A FCGR2B CCDC85A AMIGO2 NGFR VRTN PCDHGA2 HEG1 C7orf57 PDGFA EPS8L3 HOXB5 CCBE1 TULP2 THRB PTPRT PCSK1 TNFSF9 HPD FMO5 TFPI ACY3 GABRA2 PTGER3 TMEM64 HHEX SCHIP1 AGMAT MB AQP4 NCALD TTLL10 TCERG1L PDZRN4 GSTA2 EPHA8 TMEM229B GALM CCDC184 CSDC2 HOXB1 CRB2 HEPACAM2 ZAP70 PSD2 CKMT2 SLC13A5 TSPYL5 KCNH2 LEFTY1 HS3ST6 TMEM132D ST3GAL1 SPRR2F KIAA1549L KCNG2 NEFL NMNAT3 RIMS4 CD300A ZNF37A LIPC INSIG2 NPBWR1 TIPE3 SSTR3 FIBIN VSIG1 TBX3 FGB FER1L6 CAMK2N1 HMGCS2 ZIC5 SP8 IRX3 TXLNB HOXB13 GLP1R IL32 PIGZ CNTN4 ANKRD22 DNAJC12 STAC LEF1 ADAMTSL1 CRYM SERPINA5 ANG ALG1 ZCCHC12 S100A6 KCTD8 MRC2 PDLIM3 CYP4A22 SYNPO2 PLVAP RHBG GALNT5 RTL1 CPED1 EGFL6 PIK3C2G QPCT MLKL ADRB1 EDN3 SLCO2B1 ALAS2 OPCML RASSF10 PPP4R4 DUSP4 SELENOP GPRIN3 PAMR1 GREM2 TRIL BEGAIN PRLR WNT11 HAS1 TMTC1 ALPK2 HBD A1CF HNF4A RIPOR2 APOC1 SORBS2 CYP26A1 RAB6C PCSK5 BARX2 ANGPT2 NEUROD2 CHRM3 CLDN19 BMPER B3GALT1 CDH18 F7 ERP27 CSRP1 GRIN2B IL36G MYH2 MYBPHL EGR3 SLC30A2 GABRG3 APOBEC2 SLC17A1 P2RX3 IRF8 UBASH3B SLC26A3 C1QL4 PCDH19 HS3ST3B1 GCSAM HCFC1R1 ARSJ ANKRD29 SLA SPOCK1 JAKMIP2 HRK DAGLA ONECUT2 LAMA3 NALF2 STRA6 CFAP100 CX3CL1 SPON1 TRPC3 SERPINB1 ANO3 NEDD4L NR5A2 RIMBP2 CCDC125 PDLIM2 PLPPR1 HS3ST5 PCDH11X CCSER1 HNF4G CHCHD2 PLEKHF1 MPV17L CSF1R CCDC198 FHAD1 FILIP1L DNAJB13 SMIM24 C5orf63 PCYT2 DRICH1 RFX2 CD8A CAT ZNF300 TENT5C COL6A3 PRR15L TMEM178A CDH12 LIPG SEMA3D MYLK3 MATK RGN RPS4Y1 RAMP1 FN1 VWCE NKX6-1 NRG4 COL22A1 C1QL3 CEBPD FGF14 CD6 GCK FRMPD3 GATA4 TEK DAB1 PDE1A HOXB3 RGS8 NPC1L1 MISP FGF19 INSM1 IGFALS CALB2 LBH UPP1 ZG16

Column: mmc2.xlsx-Table_S3-Unnamed_12
Genes (321): GCNT3 EGR3 NKX6-1 BIK CHN2 CEACAM6 AR SLC1A3 ARSL SMOC2 CRYM JUNB TFAP2C MYL3 SLC24A3 LHX1 ORM1 HEYL QNG1 CYP2B6 RGS6 MAP2 COL1A1 KCND2 HOGA1 BHLHE40 PADI2 HS3ST6 EXOC3L4 FGG EPHA6 SLC6A4 TTLL6 PRPH2 DPEP1 GRIP2 PITX1 WNT8B ARSI MSMB IQSEC2 STAT4 PIK3C2G CPN1 CPT1A MEST C8orf34 GAP43 REN TTC23L GSTA2 CSGALNACT1 PKDCC CCDC60 NTS PNMA3 MATN3 PRODH2 LIN28A DPYSL3 CLU CFAP65 CALB1 GPR132 ETV4 CFAP221 POU3F2 CTSH CHRDL2 BMERB1 SMLR1 TTYH1 LAMA1 COL9A1 PTF1A LRAT SEMA7A NHS ENPP2 PLAC8 DUSP5 PRSS12 PGM2L1 KRT80 NR5A2 UGT2A3 IGFBP6 SLC7A3 KCTD19 TCAF2 NR6A1 SLC19A3 DRC7 CYP4X1 COL28A1 HIVEP3 KCNK5 CDH23 CPA1 FTCD SQOR RTN1 MAOA STEAP2 STEAP1 CD9 SLCO5A1 SLC38A3 ZNF135 IL18 SLC8A2 TMEM74B SLC47A1 BCHE TG APOB MMP25 PLG ADGRG1 ANPEP ARHGEF28 RAB7B TUBB4A ANXA13 GALNT9 EAF2 ASS1 NECTIN4 GLP1R HES2 ILDR1 SFRP5 ABTB3 SOX3 NT5E APOA4 CEACAM5 ANKRD22 FBXO43 KCNE3 VTCN1 SLC22A8 GPR87 GJB1 HHLA2 SPIB PAQR9 SLC30A10 FAM20A SCUBE1 SLC38A4 KCNJ10 SLIT1 DDC AGR2 GALNT6 ZNF860 SCTR DUSP2 NPC1L1 COMP NHERF4 PLEKHA6 IGFBP5 SERPINF2 MGAT4C LYPD1 MPV17L SLC4A4 SMTNL2 ADCY5 F2 CAMK2B DRICH1 NRG3 SLC22A3 OLFML2A TMEM154 SLC15A2 AQP7 PGBD5 ADAMTS19 ABCC8 DCX ZNF671 UGT2B15 LZTS1 IFI16 B3GALT1 CCDC198 SOX9 LGI2 IGSF21 MMP1 AGTR1 FREM1 LRFN2 GSTA1 KIAA1549L DZIP1L SMAGP CTXND1 ZNF382 ROR1 RGS4 PCDH19 DUSP6 SYNDIG1 DLK1 TAMALIN ETV5 P4HA3 APOC3 KRT7 VIT ACADL LHFPL3 PLAAT5 SLC39A5 MAOB UGT3A1 SPON1 NLGN3 APCDD1 GJA4 PCYT1B GPBAR1 TMEM72 SIK1 HABP2 PCSK9 PTPRZ1 VRTN AHSG SHISA3 TMCC3 PKP3 HOXB13 ARK2C RHOH MYC SCNN1A FAM163A RFX6 ACAN RTL1 HLA-DRB1 EPSTI1 CAMK2N1 RBP4 A4GNT PLXNA2 KLHL35 RPRM CSMD3 AOC1 KIRREL2 TRPC4 ARHGAP28 ARID3C GGT1 CPM NETO1 ITGB6 STAT1 CAVIN1 PAQR5 TMPRSS4 MYL11 ZAP70 GPRC5A CDKN2B PLD5 EPHA7 DAB1 LGALS2 COL21A1 DACH1 NFE2 MCC PTPN5 PPP1R3C RUBCNL ST8SIA3 C5 IL33 CRTAC1 SLC15A4 NPNT TMEM45B SHISA2 LMO3 LHFPL6 KCNH3 VSIR GALR1 MISP AMHR2 FAM135B SERPINI1 OSBPL10 GALNT17 RUNX1 NDUFS4 SLC28A2 USH1C MAB21L4 ERBB4 PDPN SPTLC3 ATP2A3 NPHS1 NELL2 LEFTY1 TMEM229B HNF1B MIXL1 SLC6A19 KCNQ5 DCC SMOC1
